Gene lists read by software from the paper's tables and supplementary files (Rummagene). Names were converted to human gene symbols, whatever the organism studied; row order is not kept.

Genes (62): EBF4, GPR180, NDC80, QSOX2, ADGRG6, MELK, MTDH, FLT1, ECT2, KDM7A, SLC2A3, AP2B1, IGFBP5, GSTM3, BBC3, TSPYL5, ECI2, ZNF385B, STK32B, CENPA, RFC4, LPCAT1, MMP9, EXT1, CDCA7, CCNE2, OXCT1, PRC1, NMU, TMEM74B, SCUBE2, RAB6B, UCHL5, CMC2, NUSAP1, CCN4, EGLN1, DTL, SERF1A, RTN4RL1, RECQL5, ORC6, DIAPH3, FGF18, CDC42BPA, MCM6, ALDH4A1, RUNDC1, DHX58, LIN9, PITRM1, ESM1, PLAAT1, MS4A7, RASSF7, TGFB3, DCK, PALM2AKAP2, MSANTD3, GMPS, COL4A2, GNAZ
Column: pone.0076421.s010.docx-0-Amsterdam
Caption: by each additional source of experiments. More details about classification algorithms were detailed in **Methods S1**  A. Molecular subtyping by intrinsic genes.B. Determining clinical ER and HER2 status from gene expression data.C. Inference of concurrent signature genes across microarray studies.D. Algorithms in microarray class prediction.E. Breast cancer risk predictive model based on genes from Amsterdam, Rotterdam, and Oncotype DXTM signatures.F. Concurrent gene sets for GSEA.(DOCX)  Click here for additional data file

Genes (64): MYH2, TESPA1, METTL25B, FUT3, PPP1CC, CEP57, ZFP36L2, SUPT16H, LST1, PSMC2, C3, CLN8, KPNA2, ABLIM1, GABRQ, BICD1, PGAP6, CENPU, IL18, ACOT11, AP2A2, GTSE1, CBX3, FEN1, DUSP4, GAS2, SLC35A1, NEFL, TNFSF13, ZNF362, CCNE2, CAPN2, BCL2L14, H4C8, ANAPC15, ZCCHC8, HDGFL3, PARP4, TACC2, ORC3, ARHGDIB, PHF11, SMC4, OR12D2, MAP4, ATAD2, FKBP2, UCKL1, CNKSR1, GOLM1, COL2A1, ACACB, EEF1A2, POLQ, RFX7, TNFSF10, NEURL1, PLK1, ETV2, GFOD2, MYRF, YIF1A, CD44, NCAPG2
Column: pone.0076421.s010.docx-0-Rotterdam

Genes (16): CTSV, ERBB2, BIRC5, GSTM1, ESR1, PGR, MKI67, MYBL2, MMP11, BCL2, SCUBE2, CD68, BAG1, CCNB1, AURKA, GRB7
Column: pone.0076421.s010.docx-0-Oncotype_DXTM

Genes (9): MRPL2, KRABD5, GLIS2, WWP1, STK40, ERBB2, MRPL37, IKZF1, SCRN1
Column: pone.0076421.s010.docx-1-Unnamed_1

Genes (9): CAPZA1, TRNAU1AP, CSNK1E, MCOLN2, HPDL, GRB7, MIEF1, MOSMO, GPR160
Column: pone.0076421.s010.docx-1-Unnamed_2

Genes (7): MIEN1, ADCY9, ELOVL1, GPR18, HENMT1, COL20A1, LAMTOR5
Column: pone.0076421.s010.docx-1-Unnamed_3

Genes (6): IKBKB, PDZK1IP1, FDXR, STARD3, ZMYM6, THOC5
Column: pone.0076421.s010.docx-1-Unnamed_4

Genes (5): ADRM1, CSDE1, PGAP3, WDR90, S100PBP
Column: pone.0076421.s010.docx-1-Unnamed_5

Genes (5): PSMD3, SRP14, NME3, RWDD3, WDR77
Column: pone.0076421.s010.docx-1-Unnamed_6

Genes (5): DDI2, ORMDL3, WARS2, RTN4R, TCEA3
Column: pone.0076421.s010.docx-1-Unnamed_7

Genes (5): METRN, SLCO4A1, CDIPT, MED24, DENND2D
Column: pone.0076421.s010.docx-1-Unnamed_8

Genes (5): ERI2, CDK12, TRIM45, FLYWCH2, UQCRH
Column: pone.0076421.s010.docx-1-Unnamed_9

Genes (7): ERBB2, DENND2D, SCRN1, KRABD5, GLIS2, UQCRH, WWP1
Column: pone.0076421.s010.docx-2-Unnamed_1

Genes (7): TRNAU1AP, MOSMO, TRIM45, CSNK1E, CHCHD10, GPR160, GRB7
Column: pone.0076421.s010.docx-2-Unnamed_2

Genes (6): COL20A1, MIEN1, ADCY9, RCAN3, MRPL37, STK40
Column: pone.0076421.s010.docx-2-Unnamed_3

Genes (7): IKBKB, IKZF1, MRPL20, MIEF1, HPDL, STARD3, FDXR
Column: pone.0076421.s010.docx-2-Unnamed_4

Genes (7): MCOLN2, S100PBP, ELOVL1, WDR90, CAPZA1, PGAP3, HENMT1
Column: pone.0076421.s010.docx-2-Unnamed_5

Genes (7): LAMTOR5, PSMD3, THOC5, SRP14, NME3, PDZK1IP1, GPR18
Column: pone.0076421.s010.docx-2-Unnamed_6

Genes (5): ORMDL3, TCEA3, ZMYM6, DDI2, ADRM1
Column: pone.0076421.s010.docx-2-Unnamed_7

Genes (5): MED24, METRN, CSDE1, CDIPT, WDR77
Column: pone.0076421.s010.docx-2-Unnamed_8

Genes (5): RTN4R, ERI2, RWDD3, CDK12, FLYWCH2
Column: pone.0076421.s010.docx-2-Unnamed_9

Paper: PMC3789693
